Paper: PMC3937339
Gene lists read by software from the paper's tables and supplementary files (Rummagene). Names were converted to human gene symbols, whatever the organism studied; row order is not kept.

Column: pone.0089397.s002.xlsx-Sheet1-human_gene_symbol
Caption: (CHD) genes whose mutant heart phenotypes were similar to those observed in Evi1δex3/δex3 mice (**Table S1**)  List of 143 congenital heart defect genes with similar heart phenotypes as thosed observed in Evi1δex3/δex3 mice. All 143 genes linked to the Mammalian Phenotype identifications MP:0010402 (VSD), MP:0002633 (persistent truncus arteriosis, other name for CAT), MP:0000284 (DORV), MP:0004157 (IAA), MP:0000273 (overriding aorta) in the MGI database [88]. The genes found in previous Evi1 ChIP-Seq and microarray experiments [89] provide potential Mecom target genes in heart development.(XLSX)  Click here for additional data file
Genes (103): ACVR1, ACVR2B, ADAM12, ADAM17, ADAM19, ADAM9, AGTR1, ALDH1A2, ATE1, ATP2A2, BMP1, BMP4, BMPR1A, BMPR2, CAV1, CCNE1, CCNE2, CDK2, CDK4, CFC1, CHD7, CHRD, CITED2, CREBBP, CRKL, CXCL12, CXCR4, CYP51A1, DAND5, DICER1, DVL1, DVL2, ECE1, ECE2, EDN1, EDNRA, EGLN1, EP300, FGF19, FGF8, FGFR2, FKBP1A, FLNA, FOXC1, FOXC2, FOXH1, FOXP1, FZD2, GATA4, GATA6, GBX2, GDF1, GJA5, GPC3, HAND1, HAND2, HDAC5, HDAC9, HEY1, HEY2, HHEX, HOXA3, IFT88, JAG1, JARID2, JMJD6, JUN, KRAS, LEFTY2, MGRN1, MRTFB, MYH10, NF1, NOTCH2, NRP1, NRP2, NTF3, PAX3, PCSK6, PDGFRA, PITX2, PKD1, PLXND1, PSEN1, PTPN11, RARA, RARB, RARG, RIPPLY3, RXRA, SEMA3C, SHH, SMO, SOX11, SOX4, SSR1, TBX1, TGFB2, TGFBR2, THBS1, VEGFA, ZFPM2, ZIC3
